Paper: PMC3570546
Gene lists read by software from the paper's tables and supplementary files (Rummagene). Names were converted to human gene symbols, whatever the organism studied; row order is not kept.

Column: pone.0052240.s001.docx-0-Gene
Caption: a meta-analysis of genome-wide association studies that included ∼250,000 individuals [26] (Table S1 in **File S1**)  Supporting information file comprising Tables S1 and S2, as well as Figure S1. Figure S1 in File S1. Association between body mass index genetic score and leukocyte telomere length, by unhealthy lifestyle pattern. Figure shows change in leukocyte telomere length (z-score) and 95% confidence interval per additional 10 BMI-increasing risk alleles stratified by number of high-risk lifestyle practices, Nurses' Health Study, 1989–1990. Y-axis represents estimates of the β-coefficient adjusted for age in years (continuous) and case status (case, control). P value is 2-sided.(DOCX)  Click here for additional data file
Genes (31): BDNF, CADM2, DNAJC27, ETV5, FAIM2, FANCL, FTO, GNPDA2, GPRC5B, KCTD15, LINGO2, LRP1B, MAP2K5, MC4R, MTCH2, MTIF3, NEGR1, NRXN3, NUDT3, PRKD1, PTBP2, QPCTL, RPL27A, SEC16B, SH2B1, SLC39A8, TFAP2B, TMEM160, TMEM18, TNNI3K, ZNF608

Column: pone.0052240.s001.docx-1-Gene
Genes (27): ADAMTS9, ADCY5, ARAP1, BCL11A, CDKAL1, GCK, GCKR, HMGA2, HNF1A, IGF2BP2, IRS1, JAZF1, KCNJ11, KCNQ1, KLF14, MTNR1B, NOTCH2, PPARG, PRC1, PROX1, SLC30A8, TCF7L2, THADA, TP53INP1, WFS1, ZBED3, ZFAND6
